Paper: PMC5715135
Source: Rummagene, which extracts columns of genes from supplementary tables. Genes are given as human symbols even where the study used another organism, and not in the table's order.

Column: 41598_2017_16978_MOESM1_ESM.xlsx-Supplementary_Table_S4-mRNA_symbol
Caption: differentially expressed with fold change greater than 2 and p < 0.05 (Supplementary Table **S1**)  Supplementary Table S1
Genes (25): AKAP12, AKT3, AURKA, BIRC5, BMPR1B, BTG1, CCND1, DICER1, DLC1, FASN, FOXA1, FOXC1, FOXO1, FOXO3, FOXP1, LATS2, PIK3R1, RASSF6, SFRP1, SIX1, SNAI2, TIMELESS, TWIST1, TWIST2, ZEB2
